Gene lists read by software from the paper's tables and supplementary files (Rummagene). Names were converted to human gene symbols, whatever the organism studied; row order is not kept.

Genes (13): KRT1, KRT10, KRT14, KRT15, KRT16, KRT17, KRT18, KRT19, KRT3, KRT4, KRT5, KRT7, KRT9
Column: IJAC2022-7450539.nxml--Green
Caption: A total of 55 ballpoint pen ink samples as mentioned in **Table 1**  Samples of ballpoint pen inks of different colors and brands with sample codesG1G2G3G4G5G6—

Genes (5): BAG6, C6orf47, CLIC1, GPANK1, PRB3
Column: IJAC2022-7450539.nxml--Unnamed_8
Caption: A total of 55 ballpoint pen ink samples as mentioned in **Table 1**  Samples of ballpoint pen inks of different colors and brands with sample codesG1G2G3G4G5G6—

Paper: PMC9391124
